Gene lists read by software from the paper's tables and supplementary files (Rummagene). Names were converted to human gene symbols, whatever the organism studied; row order is not kept.

Genes (454): ABCA9 ABCC1 ABCC6 ABHD2 ACYP2 ADAM12 ADAM19 ADAMTS18 ADAMTSL1 ADCK1 ADGRB3 ADORA3 ADRA2C ADTRP AGA AGAP1 AGR2 AHDC1 ALCAM ALDH4A1 ALX4 ANKMY2 ANO4 ANXA5 APOE ARHGAP39 ARHGEF28 ARHGEF3 ARL15 ART1 ASIC5 ASIP ASPG ATG4B ATG4C ATP2A1 ATP6V1C2 BAIAP2 BDH1 BICC1 BLK BRCA2 C4orf33 C9orf152 CACNA1E CACNA2D1 CACNA2D3 CALML3 CAMK4 CBLN2 CCDC142 CCDC170 CCL1 CCR9 CCT8L2 CD180 CD36 CDC14B CDH10 CDH23 CDH9 CECR2 CELF2 CELF6 CEP128 CETP CFAP46 CHAT CHL1 CHRD CIMIP6 CLASP1 CLDN10 CLDN14 CLPP CLTCL1 CLVS1 CNMD CNTN1 CNTN5 CNTNAP4 CP CPA6 CPEB1 CPNE8 CPS1 CPT2 CRBN CREB5 CSMD1 CSNK1G3 CTNNA3 CTNND2 CYP1A1 DBX1 DCAF12 DCDC2C DDC DEFB112 DEPDC5 DHCR24 DIRAS2 DLGAP4 DMAC1 DNAJC5 DNTT DOCK7 DOK6 DOP1B DSCAML1 DUXA EBF2 EEIG1 EGFLAM ELAPOR2 ELF2 ELOVL1 ELOVL2 EN1 ENTREP2 EPHA7 ERBB4 ERC2 ERCC6 ERG ERLIN2 EXOSC7 FAAH FADS1 FADS2 FAM170A FAM181B FARP1 FARS2 FAT3 FBXO4 FLT1 FMO5 FNDC8 FOXG1 FOXL1 FREM3 FRMD5 FRMPD1 FZD4 GADD45A GALNT13 GALNT2 GALNT8 GBP1 GCKR GCLC GGT1 GGT7 GHR GLS2 GNMT GOT2 GPATCH2L GPR15LG GPRIN3 GRAMD2B GRB2 GRIA4 GRIN3A GRM7 GSC2 GTF2H1 GYPE HABP2 HAO2 HDGFL2 HMGN4 HNF1A HNF1B HS3ST3B1 HSP90AA1 HTR4 ICA1 IFT43 IFT52 IGSF11 IGSF21 IL1R1 IL2RA IL34 INTS10 INTS9 IQSEC1 IQSEC3 IRAK1BP1 IREB2 JAK1 KATNAL1 KCNH5 KCNH7 KCNIP4 KCNU1 KIF2A KLHL1 KPNA3 KSR2 KYAT1 KYAT3 KYNU LAMA2 LAMC3 LDB1 LINGO1 LIPC LPL LRP11 LRP1B LSAMP LYAR LZTFL1 MACROD2 MAML2 MAP1B MAP3K7 MAST4 MBD5 ME3 MECOM MED9 MELK MGMT MMP13 MOB1B MOGAT2 MOXD1 MPEG1 MREG MSL2 MTCL1 MTSS1 MYPN NASP NAV3 NBPF3 NDRG2 NECTIN2 NFATC2 NFIL3 NIBAN1 NLGN1 NLRC5 NOTCH1 NOX3 NPHP1 NPL NPTX2 NPVF NRG1 NRIP1 NSMAF NTM NTMT1 NUP210 OCLN OGFOD2 OPLAH OR52B6 OR52E2 OR5K1 OR6N1 OTOS OXR1 PAH PAIP2 PBLD PCCA PCCB PCDH7 PCDHB10 PDE1C PDE7A PDGFRA PDPN PELO PGBD3 PGM2L1 PI16 PIK3R1 PIP5K1B PLA2G4A PLCG2 PLCL1 PLD5 PLEKHA5 PLEKHG1 PMAIP1 PMS1 PODNL1 POLR3E PPARG PPARGC1A PPDPFL PPM1K PPP4R4 PPP5C PRDM11 PRDM5 PRKAG2 PRKCE PRSS50 PTCH2 PTPRG PTPRT PYCR3 PYHIN1 R3HDM1 RAB27B RAD51B RAP1GAP2 RAPGEF2 RBM19 RBMS2 RCL1 REG3A RFX7 RHOBTB1 RHOH RIBC2 RIMS2 RNASE13 RNF111 RNLS RSRC1 RWDD3 RXFP2 SACK1A SACK1B SAMD5 SAMSN1 SCRT1 SDC4 SDK1 SENP2 SERPINA6 SETBP1 SFRP2 SGCZ SGPL1 SGPP1 SGSM1 SH2D3C SHCBP1L SLC10A2 SLC12A8 SLC13A3 SLC13A5 SLC16A10 SLC16A3 SLC16A9 SLC17A8 SLC1A3 SLC22A1 SLC22A16 SLC22A5 SLC24A2 SLC24A3 SLC28A3 SLC2A9 SLC30A1 SLC35A3 SLC37A3 SLC38A3 SLC44A5 SLC52A3 SLC6A13 SLC6A5 SLC7A2 SLC8A1 SLCO1A2 SLCO1B1 SLFN12 SLIT3 SMIM13 SNX13 SNX16 SNX18 SORCS1 SORD SPATA16 SPATA31E1 SPRY2 SRRM4 SSPN ST8SIA5 STAC STARD7 STXBP4 SUGP1 SULT1B1 SULT2A1 SYNDIG1 SYNE3 TAFA2 TAT TBX15 TDRP TECPR2 TEKT1 TENM3 TENM4 TFAP2E TFAP4 TFPI THBS1 TLE1 TM6SF2 TMEM184C TMEM232 TMEM38B TMEM63C TMIGD1 TNFRSF1A TNPO3 TOX TPO TRIB1 TRMT10B TRPM4 TSHZ2 TSLIG3B TTLL7 UBAP2L UBR5 UGT1A10 UGT1A8 UGT1A9 UNC5D UNC93A USP53 UTP4 VANGL1 VAT1L VEZT VWC2L WDHD1 WDR20 WDR27 WDR55 XYLT1 ZDHHC7 ZFP41 ZNF266 ZNF385D ZNF605 ZNF682 ZNF717 ZNF831 ZPR1
Column: FSN3-13-e70800-s002.xlsx-S15-Unnamed_5

Genes (21): ABCC1 ACYP2 ARL15 CELF2 CLDN10 CSNK1G3 GADD45A GGT1 HNF1A LAMA2 MED9 MPEG1 NTMT1 OGFOD2 RAP1GAP2 RIBC2 SDC4 SLC22A16 SLC6A13 TNPO3 USP53
Column: FSN3-13-e70800-s002.xlsx-S16-Table_S16_SMR_analysis_using_eQTL_data_from_the_eQTLgen_Consortium_identidfied_21_genes_related_to_calculus_of_kidney_and_ureter

Genes (20): ABCC1 ACYP2 ARL15 CELF2 CLDN10 CSNK1G3 GADD45A GGT1 HNF1A LAMA2 MED9 MPEG1 OGFOD2 RAP1GAP2 RIBC2 SDC4 SLC22A16 SLC6A13 TNPO3 USP53
Column: FSN3-13-e70800-s002.xlsx-S17-Table_S17_Differential_gene_expression_analysis_of_the_21_genes_from_SMR_analysis_using_the_GSE73680_dataset

Paper: PMC12364723
